Source: Rummagene, which extracts columns of genes from supplementary tables. Genes are given as human symbols even where the study used another organism, and not in the table's order.

Genes (19): AMER1 APC BRAF CTNNB1 DICER1 ERBB4 FBXW7 FLT4 IRS1 KRAS NSD1 PIK3CD PIK3R1 PRKD1 PTPRT SMAD4 TGFBR2 TP53 ZFHX3
Column: media-1.xlsx-SuppTable_7-10-Unnamed_1

Paper: PMC13734105
